Paper: PMC11391250
Source: Rummagene, which extracts columns of genes from supplementary tables. Genes are given as human symbols even where the study used another organism, and not in the table's order.

Column: ol-28-05-14655.nxml-Table_I-Gene
Genes (11): CREBBP, EP300, FAT1, FBXW7, GAPDH, KEAP1, MYC, PIK3CA, SMAD4, TEAD2, YAP1
